Gene lists read by software from the paper's tables and supplementary files (Rummagene). Names were converted to human gene symbols, whatever the organism studied; row order is not kept.

Genes (5): SNAI1, TP53, MDM2, SNAI2, ZEB1
Column: or-46-01-8071.nxml--Gene
Caption: 95°C for 60 sec, hold at 4°C. Primers used for qPCR are listed in **Table I**  List of primers used for quantitative PCRACTINE-CADZEB1SNAILSLUGMDM2VIMENTINN-CADP53

Paper: PMC8129971
